Paper: PMC9570074
Gene lists read by software from the paper's tables and supplementary files (Rummagene). Names were converted to human gene symbols, whatever the organism studied; row order is not kept.

Column: ijms-23-11685.nxml--TNFSF_AISIDscore
Caption: calculations gave the highest AISIDscore for the correct pairing of TNFα and the nanobody (**Table 1**)  AISIDscores of TNFα nanobody against TNFSF superfamilyTNFαTRAIL4-1BBLLIGHTTNFβTNFSF13TNFSF4TNFSF12TNFγCD70CD153TNFSF11TNFSF13BTNFSF18FASLGEDATNFSF15CD40LG
Genes (14): TNFSF11, TNFSF12, TNFSF13B, TNFSF18, TNFSF14, EDA, TNFSF4, TNFSF13, CD70, TNFSF8, TNFSF10, CD40LG, FASLG, TNFSF15
